Paper: PMC12519160
Gene lists read by software from the paper's tables and supplementary files (Rummagene). Names were converted to human gene symbols, whatever the organism studied; row order is not kept.

Column: mmc1.docx-0-Supplementary_Table_1_Primer_sequences_for_immune_and_intestinal_marker_genes_in_chicken_1
Genes (12): CLDN1, SLC5A8, RPS13, IFNG, CLDN2, SLC16A1, IL22, TGFB1, IL10, IL17A, CTLA4, OCLN
